Paper: PMC12109736
Gene lists read by software from the paper's tables and supplementary files (Rummagene). Names were converted to human gene symbols, whatever the organism studied; row order is not kept.

Column: curroncol-32-00274.nxml-Table_2-Alteration
Genes (13): BRAF, SETD2, SMARCA4, FGFR1, AKT1, MAP2K1, NOTCH4, ROS1, ARID1A, ATM, KEAP1, PTEN, TSC1
